Paper: PMC10825216
Gene lists read by software from the paper's tables and supplementary files (Rummagene). Names were converted to human gene symbols, whatever the organism studied; row order is not kept.

Column: 41598_2023_50510_MOESM1_ESM.docx-0-Gene
Genes (20): BMP4, DDR2, FOXC1, GAPDH, GATA4, GATA6, HAND1, LIN28A, NANOG, NKX2-5, NODAL, PAX6, POU5F1, PRDM1, PRDM14, SOX1, SOX17, SOX2, TBX6, TFAP2C

Column: 41598_2023_50510_MOESM1_ESM.docx-1-Antibodies
Genes (7): AFP, NANOG, POU5F1, SMN1, SOX17, SOX2, TNNT2
